Paper: PMC10761879
Gene lists read by software from the paper's tables and supplementary files (Rummagene). Names were converted to human gene symbols, whatever the organism studied; row order is not kept.

Column: 41598_2023_Article_50618.nxml--Gene
Caption: TaqMan™ probes (ThermoFisher; USA) were multiplexed with housekeeper gene and gene of interest (Table **1**)  List of TaqMan™ primers and probes used for real time q-PCRGAPDHP63KRT5SCGB1A1 (CC16)DNI2FOXJ1MUC5ACMUC5BCDH1 (E-CAD)TJP (ZO-1)FN1COL1A1VIMACTA1 (ASMA)CDK1 (P21)TGFB1TGFB2TGFB3
Genes (12): TGFB1, VIM, FN1, TGFB2, MUC5AC, FOXJ1, COL1A1, GAPDH, SCGB1A1, TGFB3, MUC5B, KRT5
